Paper: PMC11344774
Gene lists read by software from the paper's tables and supplementary files (Rummagene). Names were converted to human gene symbols, whatever the organism studied; row order is not kept.

Column: 41598_2024_Article_67579.nxml-Table_1-Codes; 41598_2024_Article_67579.nxml-Table_2-Codes
Genes (5): F2 ATP5PF F5 F3 F7
